Paper: PMC5788541
Gene lists read by software from the paper's tables and supplementary files (Rummagene). Names were converted to human gene symbols, whatever the organism studied; row order is not kept.

Column: pone.0191564.s005.xls-Supplementary_Table_S1-Unnamed_2
Caption: differential expression were selected for validation by RT-qPCR. The primers have been listed in **S1 Table**  Primers for mRNA and miRNA detection by real-time RT-PCR.(XLS)  Click here for additional data file
Genes (10): TFF2, FABP7, SLC5A11, SLC34A2, ABCG2, BPIFB6, TM6SF2, ITGA11, PAK1, CD36

Column: pone.0191564.s011.xls-Sheet1-Unnamed_2
Caption: within gga-let-7a-2-3p, gga-let-7c-3p, gga-miR-148a-5p, gga-miR-148b-3p etc., 44 miRNAs can regulate the same target gene (**S7 Table**)  Target genes of differentially expressed miRNAs (example).(XLS)  Click here for additional data file
Genes (14): CEP120, GPR139, HNRNPH3, KLHL3, CHORDC1, F2R, SLC5A11, ADCY1, LCP1, KLF2, ALX1, CHRM2, SLC38A2, CD22
